Gene lists read by software from the paper's tables and supplementary files (Rummagene). Names were converted to human gene symbols, whatever the organism studied; row order is not kept.

Genes (7): AHR, AHRR, ARNT, CYP1A1, FFAR2, FFAR3, HCAR2
Column: nutrients-15-00697.nxml--Gene
Caption: was run in duplicate and all qPCR reactions were followed by dissociation curve analysis. **Table 1**  PCR primer sequencesGPR41GPR43GPR109AOlfr78AHRAHRRARNTCYP1A1R18S

Paper: PMC9921909
